Paper: PMC6937380
Gene lists read by software from the paper's tables and supplementary files (Rummagene). Names were converted to human gene symbols, whatever the organism studied; row order is not kept.

Column: v1.xml-Table_1-Gene
Genes (9): C3, C4A, C5, C6, C7, C9, CD46, CD55, CD59
